Source: Rummagene, which extracts columns of genes from supplementary tables. Genes are given as human symbols even where the study used another organism, and not in the table's order.

Genes (15): ELF1, CLOCK, ELF3, ERG, ELF4, ETS1, ELF5, GABPA, MNT, PRDM10, MYC, EHF, USF1, ETV2, NPAS2
Column: NIHMS1978493-supplement-dos_Santos_et_al__Supplemental_Data.pdf-1-Motif_name_BHLHE41bHLHE40_bHLHLE41

Paper: PMC11000460
